Source: Rummagene, which extracts columns of genes from supplementary tables. Genes are given as human symbols even where the study used another organism, and not in the table's order.

Genes (8): CHMP2A, BAX, TP53, GSDME, TP63, SCAF11, IL1A, GPX4
Column: 12885_2022_10097_MOESM2_ESM.xlsx-Sheet1-BAK1
Caption: RNA were assessed by the spectrophotometric (Dojindo Laboratories, Kumamoto, Japan) determination of absorbance ratio (A**2**)  Additional file 2

Genes (51): GSDMD, NOD2, GZMA, CASP4, TIRAP, NLRP1, PRKACA, GPX4, GSDME, CASP3, TNF, NLRP3, NLRP2, PLCG1, CASP9, NLRP7, IL1A, CHMP4C, IRF1, PYCARD, BAX, CASP1, CHMP4B, AIM2, CHMP2B, ELANE, CASP5, TP63, CHMP2A, NLRP6, IRF2, IL6, NLRC4, IL1B, GSDMC, CYCS, GZMB, GSDMB, CASP8, PJVK, CHMP4A, CHMP3, IL18, CHMP6, CASP6, TP53, CHMP7, SCAF11, HMGB1, NOD1, GSDMA
Column: 12885_2022_10097_MOESM1_ESM.xlsx-Sheet1-BAK1
Caption: In total, 52 PRGs were extracted from prior publications [**1**]  Additional file 1

Paper: PMC9491002
